Gene lists read by software from the paper's tables and supplementary files (Rummagene). Names were converted to human gene symbols, whatever the organism studied; row order is not kept.

Genes (21): PTK6, LARP1, CDC25A, RAB14, EZH2, LHX6, TRIAP1, ST6GAL1, TWIST1, HMGA1, ALPK2, CHPF, YAP1, CDK6, GPX4, KCNC4, HDGF, PNPLA2, UCHL1, FGFR1, CCL5
Column: or-54-04-08957.nxml-Table_I-Target

Paper: PMC12340666
